Paper: PMC11199265
Source: Rummagene, which extracts columns of genes from supplementary tables. Genes are given as human symbols even where the study used another organism, and not in the table's order.

Column: 401_2024_2755_MOESM2_ESM.pdf-5-ACSL4
Genes (5): AJAP1 CDH8 CNTN4 CNTNAP3B CSMD2

Column: 401_2024_2755_MOESM2_ESM.pdf-5-CYP7B1
Genes (5): DPP10 GABRA2 GABRA3 GALNTL6 GLRA2

Column: 401_2024_2755_MOESM2_ESM.pdf-5-GRIN3A
Genes (5): GRM7 HCN1 HDAC6 HS3ST4 IL1RAPL1

Column: 401_2024_2755_MOESM2_ESM.pdf-5-KHDRBS2
Genes (5): LINGO2 LRCH2 LRRIQ3 NLGN4X NRG3

Column: 401_2024_2755_MOESM2_ESM.pdf-5-STAG2
Genes (6): PCDH11X STS SYN1 TENM1 XIAP ZNF594

Column: 401_2024_2755_MOESM4_ESM.xlsx-Fig_3d_human_neuron_DEGs-gene
Genes (475): ACSL4 ADAM22 ADAMTS19 ADARB2 ADGRB3 ADGRG2 ADGRL2 ADRA1A AFF2 AGAP1 AGBL4 AHI1 AJAP1 AK5 AKR1E2 ALG13 ALK ANGPT2 AP2A2 ARGLU1 ARHGEF12 ARMH4 ARPP21 ASIC2 ASTN2 ATP2B1 ATP8A2 ATRNL1 AUTS2 BACH1 BASP1 BAZ1A BCL11B BCLAF3 BEND6 BEX2 BEX3 BEX4 BNC2 BOD1L1 BRI3 C1orf54 C8orf34 CA10 CACNA1E CACNA2D1 CADM1 CALD1 CALM1 CALM2 CALN1 CAPRIN2 CAPS2 CARMIL1 CASK CBX3 CCDC85A CD99L2 CDC42SE1 CDH12 CDH4 CDH8 CDK10 CDKL5 CELF2 CFAP47 CHD7 CHL1 CHM CHSY3 CIRBP CLMP CMIP CNKSR2 CNTN3 CNTN4 CNTN6 CNTNAP3B CNTNAP4 CNTNAP5 COL25A1 COL9A2 CPA6 CPVL CRLF3 CSAD CSMD1 CSMD2 CSMD3 CTNNB1 CTNND1 CUX1 CUX2 CYP19A1 CYP7B1 DACH1 DCC DCLK2 DCX DDX24 DDX3X DDX46 DGKB DGKG DIAPH2 DLC1 DLGAP2 DMD DNAH14 DNER DNM3 DOCK4 DPP10 DPYSL2 DPYSL3 DSCAML1 DTNA DUOX1 DYNC2I1 EBF1 EBF2 EBF3 EDDM13 EIF1AX ENTREP2 EPB41L2 EPB41L3 EPHA4 EPHA6 ESRRG EXT1 EYA1 FADS2 FAM184A FAR2 FGF12 FGF13 FGF14 FHOD3 FMO5 FOCAD FPGT FRAS1 FRMD4B FSIP2 FSTL4 FSTL5 FUS GABRA2 GABRA3 GABRB1 GABRG3 GAD2 GALNT13 GALNT17 GALNTL6 GAP43 GCNT1 GLIPR1L1 GLRA2 GLYATL1 GNAS GNGT1 GOLGA8A GOLGA8B GOLGB1 GPC5 GPHN GPR137C GPSM2 GRIA1 GRIA3 GRID1 GRID2 GRIK2 GRIN2A GRIN3A GRIP1 GRIPAP1 GRM7 GSE1 GULP1 H3-3A HAP1 HCN1 HDAC6 HDAC9 HES4 HLTF HMGN2 HMGN3 HNRNPA2B1 HNRNPDL HNRNPH1 HOOK2 HOXA3 HOXB3 HS3ST4 HTR2C IDS IGF1R IGSF1 IGSF9B IL1RAPL1 IL1RAPL2 IL3RA IQCJ-SCHIP1 IQSEC2 IRAK1BP1 JARID2 KANSL1L KCNC2 KCNIP1 KCNIP4 KCNQ3 KCNQ5 KCTD16 KDM6A KHDC1 KHDRBS2 KIAA1217 KIFAP3 KIRREL3 KLF12 KLF7 L3MBTL4 LDLRAD4 LHFPL3 LHX2 LINGO2 LIPG LRBA LRCH2 LRFN5 LRMDA LRRIQ3 LUC7L3 LYRM2 MACROD2 MAGI3 MAML2 MAP1LC3A MAP4K4 MARCHF1 MATCAP1 MED12L MEF2C MEIS1 MORC4 MORF4L2 MPPED2 MSRA MTM1 MTUS2 MYCBP2 MYO16 MYOT MYT1L NAV2 NCAM1 NDUFB8 NEDD4L NFIA NFIB NKAIN1 NKAIN2 NLGN4X NNAT NOS1 NR2F1 NR2F2 NRG3 NRP2 NRXN3 NSD3 NSUN6 NTM NTNG1 NTRK3 NUP210L NXPH1 OCA2 ONECUT1 OPCML ORC4 OXR1 P2RY14 PAPPA PAX8 PAXBP1 PBX1 PCCA PCDH11X PCDH15 PCDH9 PCLO PCSK2 PDCD7 PDE4B PDK3 PEG10 PEX5L PGP PHF6 PKIB PLCB1 PLCXD3 PNISR PNN POLR1F PPP2R2B PPP4R4 PPP6R2 PRICKLE2 PRKCB PRKD1 PRKG1 PRKN PRR12 PRRG1 PSIP1 PTCHD4 PTPRD PTPRR PTPRS PTPRZ1 PUDP PUS7L RAB11A RAB3C RAB9B RALYL RASA1 RBFOX1 RBM41 RBMX RDX REPS2 RFX4 RGS6 RIMS2 RIT2 ROBO2 RPS4X RPS6KA3 RUBCNL RUNX1T1 RYR3 SCIMP SCN1A SEMA5A SEMA6D SET SFPQ SGCD SGCZ SGIP1 SH3KBP1 SHANK2 SHISA6 SIK3 SIPA1L3 SKAP2 SLC9A7 SMARCA1 SMC1A SNRPN SORCS1 SORCS3 SOX11 SOX4 SPARCL1 SPATC1 SPDYE1 SPDYE2 SPDYE3 SPECC1 SPINK5 SPOCK3 SPTAN1 SRGAP1 SRRM2 SRRM4 ST6GAL2 ST6GALNAC5 STAG2 STMN2 STS STXBP5L SV2C SYN1 SYN2 SYN3 SYNC SYNE1 SYP TACR3 TAFA2 TBC1D5 TBL1XR1 TCEAL2 TCEAL3 TCEAL4 TCF25 TCF4 TEAD1 TENM1 TENM2 TGFB1 THSD7B TIMP3 TLE4 TLK1 TMEFF2 TMEM163 TMEM196 TMEM259 TMSB10 TMSB4X TNNI3K TOM1L1 TOX TRAF3IP2 TRANK1 TSHZ2 TTC14 TTC3 TUBB UBC UBXN2A UCKL1 UNC13C UNC5D UNC80 UQCC2 URI1 USP9X VPS13C WDR44 WDR45 WDR73 WWC3 WWOX XIAP XRRA1 XYLB ZC3H8 ZDHHC17 ZEB2 ZFHX2 ZFHX4 ZFYVE16 ZNF141 ZNF213 ZNF248 ZNF254 ZNF280D ZNF385D ZNF423 ZNF429 ZNF493 ZNF536 ZNF544 ZNF565 ZNF583 ZNF594 ZNF608 ZNF626 ZNF680 ZNF717 ZNF737 ZNF793 ZNF804B ZNF875 ZSCAN5A

Column: 401_2024_2755_MOESM4_ESM.xlsx-Fig_3f_in_vitro_and_graft_venn-Unnamed_2
Genes (564): ABCC4 ACSL4 ADA2 ADAM22 ADAMTS19 ADGRB3 ADGRG2 ADGRG6 ADRA1A AEN AFF2 AHI1 AIFM1 AJAP1 AK5 AKR1C3 ALG10B ALG13 ALK ALKBH3 ANKRD1 ARAF ARGLU1 ARHGAP24 ARHGAP36 ATP11C ATP2B1 ATP6AP2 ATP8A2 ATRNL1 AUTS2 B3GLCT BAX BCL2L1 BCLAF3 BEND6 BEX2 BEX3 BEX4 BNC2 BOD1L1 BRI3 C1QL4 C1RL C8orf34 CA10 CACNG3 CALHM5 CALM1 CALM2 CALN1 CAPRIN2 CAPS2 CARMIL1 CASK CAT CAV2 CBLN2 CBX3 CCDC120 CCDC152 CCDC22 CCDC85A CD36 CD99L2 CDH12 CDH20 CDH8 CDKL5 CDKN1A CDKN3 CDYL2 CEBPZOS CERCAM CFAP47 CFLAR CHL1 CHM CHST2 CHST9 CHSY3 CIRBP CLCN5 CLEC18B CNKSR2 CNTN3 CNTN4 CNTN6 CNTNAP3B CNTNAP4 CNTNAP5 COL23A1 COL25A1 COL5A2 CORO7-PAM16 CPA6 CPNE4 CSMD2 CSMD3 CTNNA3 CTXND1 CYP19A1 CYP7B1 DACH2 DCC DCLK2 DCN DDB2 DDX23 DDX24 DDX3X DDX46 DES DGKB DGKG DHCR24 DIAPH2 DIRAS3 DLC1 DMD DNAH14 DNAH9 DNAJC22 DNM3 DPP10 DPPA4 DRAM1 DRC4 DSC3 DSP DUSP15 DYNC2I1 DYSF E2F7 EARS2 EDA2R EGFL6 EGLN3 EIF1AX ENTREP2 EPB41L2 EPB41L3 EPHA6 EVX2 EYA1 EYA2 F11R F5 FAM133B FAM184A FAM199X FAS FBXO17 FDXR FEV FGF12 FGF13 FGF14 FHOD3 FIBIN FMO5 FOCAD FOXA1 FPGT FPGT-TNNI3K FRAS1 FRMD4B FSIP2 FSTL5 FUNDC1 FUS FXYD5 GABRA2 GABRA3 GABRA5 GABRB1 GABRG3 GABRQ GAD2 GALNT13 GALNT17 GALNTL6 GALR1 GAP43 GAS7 GATA2 GATA3 GCK GEMIN8 GLIPR1L1 GLRA2 GNAS GNGT1 GOLGA8A GOLGA8B GOLGB1 GPC5 GPHN GPR143 GPR155 GPR50 GPX3 GRIA1 GRIA3 GRID1 GRID2 GRIK2 GRIN2A GRIN3A GRIP1 GRIPAP1 GRM7 GSTO1 GULP1 H1-0 H2BW2 H3-3A HAP1 HCN1 HDAC6 HDAC9 HEPACAM2 HLA-B HLA-C HLTF HMGN2 HMGN3 HNRNPA2B1 HNRNPDL HOXA3 HOXB3 HPCA HS3ST4 HSD17B10 HTR2C HTRA3 IDS IFI16 IGFBP5 IGSF1 IKBIP IL1RAPL1 IL1RAPL2 IL4R INPP5D IQSEC2 IRAK1BP1 IRX1 IRX2 JADE3 KCNC2 KCND1 KCNE5 KCNH3 KCNIP4 KCNQ5 KCTD16 KDM6A KHDRBS2 KIAA1217 KIF20A KIFAP3 KITLG KLHL4 KTI12 L3MBTL4 LGI1 LHX3 LHX4 LIG1 LINGO2 LIPG LITAF LPAR6 LRBA LRCH2 LRFN5 LRIG3 LRRIQ3 LUC7L3 MACROD2 MAF MAGEA4 MAGI3 MAML2 MATCAP1 MCF2 MED12L MET MMP2 MMRN1 MORC4 MORF4L2 MOSPD1 MPPED2 MTM1 MTUS2 MUC5B MXRA8 MYBL2 MYCBP2 MYO16 MYO5B MYO7A MYOT NBDY NDUFB8 NEFH NKAIN2 NKX2-2 NKX6-2 NLGN4X NRG3 NRP2 NRXN3 NSD3 NTRK3 NUSAP1 NXPH1 NXT2 OCA2 OCRL ONECUT1 ONECUT3 OTUD5 OXR1 P2RY14 PAMR1 PAPLN PAPSS2 PAXBP1 PCCA PCDH11X PCDH15 PCDHA10 PCDHA6 PCDHAC1 PCDHB5 PCDHGA3 PCDHGB4 PCLO PCP4 PCSK2 PDCD7 PDE12 PDE1C PDE4B PDE6B PDGFC PDK3 PDLIM7 PENK PEX5L PGP PHF6 PHLDA3 PIGY PIM2 PIPOX PJA1 PKIB PLAAT5 PLCXD3 PLD5 PLIN2 PLK2 PNISR PNN PNOC PNPLA4 POU3F4 PPP2R2B PPP4R4 PQBP1 PRC1 PRDX4 PRKCB PRKD1 PRKG1 PRKX PRPS1 PRRG1 PRRG3 PRSS12 PSIP1 PSMB8 PSRC1 PTCHD1 PTCHD4 PTGDS PTMS PTPRR PTPRZ1 PUDP PUS7L PWWP3B QPCT RAB26 RAB9B RADX RAI2 RALYL RAMP1 RBFOX1 RBM41 RBMX2 RBP1 REPS2 RERG RGS6 RGS9 RIMS2 RIT2 RNF128 ROBO2 RP2 RPL39L RPRM RPS27L RPS4X RPS6KA3 RYR3 SAMD9 SCAND3 SCIMP SCN1A SELENOP SEMA6D SERPINA5 SERPINE1 SET SFPQ SFRP2 SGCD SGCZ SGO2 SH3KBP1 SHCBP1 SHH SHISA3 SHISA6 SHROOM1 SHROOM2 SKAP2 SLC15A3 SLC16A3 SLC17A8 SLC25A13 SLC25A14 SLC25A53 SLC29A1 SLC35A2 SLC5A7 SLC6A4 SLC9A7 SLITRK2 SLITRK4 SMARCA1 SMC1A SMIM10L2A SNCG SNRPN SOHLH2 SORCS1 SORCS3 SOWAHA SPARCL1 SPATA18 SPECC1 SPINK5 SPOCK3 SPON1 SPTAN1 SRPX SRRM2 ST6GALNAC5 STAG2 STAT6 STIMATE-MUSTN1 STMN2 STS STUM STXBP5L SULF1 SV2C SYCE1L SYN1 SYN2 SYNE1 SYP TAC1 TACR3 TAF7 TAFA2 TANC1 TBC1D5 TBX20 TC2N TCEAL3 TCEAL4 TCEAL7 TCEAL8 TCEAL9 TCF25 TENM1 TFE3 TFF3 THSD7B TIMM17B TIMP1 TLK1 TMEM255A TMSB10 TMSB15B TMSB4X TNNI3K TPPP3 TPX2 TRH TRIM22 TRPV2 TSHZ2 TTC14 TTC3 TTLL9 TUBA1B TYMS UGT2B4 UNC13C UNC80 UQCC2 UQCR10 URI1 USP27X USP9X UTP14A VAMP5 VPS13C VSNL1 VXN WDR44 WDR45 WDR72 WWC3 XIAP XK XYLB ZC3HAV1 ZCCHC18 ZDHHC9 ZEB2 ZFHX4 ZFYVE16 ZMAT3 ZNF233 ZNF300 ZNF385D ZNF501 ZNF502 ZNF594 ZNF595 ZNF804B ZNF839 ZWINT

Column: 401_2024_2755_MOESM4_ESM.xlsx-Fig_3f_in_vitro_and_graft_venn-Unnamed_11
Genes (311): ABHD3 ADARB2 ADGRL2 AGAP1 AGBL4 AKR1E2 AMIGO3 ANGPT2 ANKRD6 ANKS1B AP2A2 ARHGEF12 ARMH4 ARPP21 ASIC2 ASTN2 ATF7IP BACH1 BAMBI BASP1 BAZ1A BCAN BCL11A BCL11B BCL2 BEND7 BMPR1B C1orf54 CA2 CA7 CACNA1E CACNA2D1 CADM1 CALD1 CAPN14 CBLN1 CCDC180 CDC42SE1 CDH4 CDH7 CDK10 CELF2 CHCHD2 CHD7 CHST8 CILP2 CLMP CMIP COL9A2 COMT CPVL CRLF3 CSAD CSGALNACT2 CSMD1 CTNNB1 CTNND1 CUX1 CUX2 DACH1 DCX DLC1 DLGAP2 DMGDH DNAJA4 DNER DOCK4 DPYSL2 DPYSL3 DSCAML1 DTNA DUOX1 EBF1 EBF2 EBF3 EDDM13 EGFR EIF4A3 EPHA3 EPHA4 ESRRG EXT1 FADS2 FAM107A FAR2 FBXL20 FBXO25 FGFR3 FRZB FSTL4 GATAD2B GCNT1 GLYATL1 GPC4 GPR137C GPSM2 GRID2 GSE1 HELT HES4 HNRNPH1 HOOK2 IGF1R IGSF9B IL3RA IQCJ-SCHIP1 IRAK1 ITGB8 JARID2 KANSL1L KASH5 KCNIP1 KCNQ3 KHDC1 KIRREL3 KIT KLF12 KLF7 LDLRAD4 LHFPL3 LHX2 LONRF1 LRMDA LYRM2 MAP1LC3A MAP4K4 MEF2C MEGF10 MEIS1 MOXD1 MPV17L MSRA MSX2 MTMR9 MYT1L NANOG NAV2 NCAM1 NDNF NEDD4L NFIA NFIB NGRN NHLH2 NKAIN1 NNAT NOS1 NR2F1 NR2F2 NSMCE1 NSUN6 NTM NTNG1 NUP210L ODC1 OPCML OR51E2 ORC4 PAPPA PAX6 PAX8 PBX1 PCDH9 PCDHA11 PCDHGB7 PDPN PEG10 PHGDH PI15 PKNOX2 PLAG1 PLCB1 PLD6 PLP1 PLPP3 PODN POLR1F PPP1R15B PPP6R2 PRICKLE2 PRKN PRR12 PRSS3 PSAT1 PSMG3 PTCH1 PTCHD4 PTPRD PTPRS PTPRZ1 RAB11A RAB3C RAD51C RASA1 RBMX RDX RFX4 RGS16 RUBCNL RUNX1T1 S1PR1 SEMA5A SGIP1 SHANK2 SHMT2 SIK3 SIPA1L3 SLC1A4 SLC3A2 SLC7A3 SOX11 SOX4 SPATC1 SPDYE1 SPDYE2 SPDYE3 SRGAP1 SRRM4 ST3GAL1 ST6GAL2 STK39 SYN3 SYNC SYT13 SYT3 TBL1XR1 TCEA1 TCEAL2 TCEAL6 TCF4 TEAD1 TENM2 TFCP2 TGFB1 THRB TIGD7 TIMP3 TKTL1 TLE2 TLE4 TMEFF2 TMEM123 TMEM163 TMEM196 TMEM259 TOM1L1 TOX TRAF3IP2 TRANK1 TSPYL5 TTC14 TUBB TXNRD2 UBC UBXN2A UCKL1 UNC5D WDR73 WWOX XRRA1 ZC3H8 ZDHHC17 ZFHX2 ZFP2 ZFP28 ZFP82 ZIC2 ZKSCAN7 ZNF12 ZNF141 ZNF160 ZNF213 ZNF234 ZNF248 ZNF253 ZNF254 ZNF275 ZNF280D ZNF354C ZNF382 ZNF418 ZNF423 ZNF429 ZNF471 ZNF483 ZNF493 ZNF536 ZNF544 ZNF558 ZNF565 ZNF571 ZNF582 ZNF583 ZNF607 ZNF608 ZNF611 ZNF626 ZNF667 ZNF677 ZNF680 ZNF681 ZNF717 ZNF737 ZNF77 ZNF793 ZNF836 ZNF875 ZNF93 ZSCAN1 ZSCAN18 ZSCAN5A

Column: 401_2024_2755_MOESM4_ESM.xlsx-Fig_5d_lingokd_vs_AD_DEGs-LINGO2_kd_resuced_genes
Genes (188): ABTB3 ADAMTS15 ADARB2 ADCK2 AEBP1 AJAP1 AKR1C3 ARHGAP42 ARMCX1 ARMH4 ASAH1 ATP1A1 ATP2B4 ATP6V1C1 B3GAT2 BAX BCAN C1QTNF5 C3orf18 CA10 CA12 CACNA2D3 CAMK2D CBLN2 CBR1 CCDC34 CDH13 CDKN1A CEBPZOS CENPV CFAP65 CHST2 CLGN CNR1 CNTN6 CNTNAP4 COL9A2 CPNE8 CPS1 CRIM1 CRTAC1 CSMD2 CXCL12 CYP7B1 CYRIA DDAH1 DDR2 DOCK10 DUSP3 DUSP4 EDIL3 EGFR EHD3 EN1 EPB41L3 EPHX1 EPS15 FAM78B FGF18 FIG4 FLNC FSTL4 GADD45A GALNT14 GDF15 GGCT GPR12 GPR50 GRIA4 GRM7 HDX HEY2 HKDC1 HMGCS1 HMOX1 HSD17B12 HSPA1B HSPA4L INKA2 ITGB5 ITPR1 KRT222 LITAF LRATD1 LRRC61 LRRCC1 MAF MCTP1 MDM2 MRE11 MTUS2 MYORG NEDD4 NKAIN2 NNT NPC2 NQO1 NR4A2 NR4A3 NREP NRGN NRP2 NWD2 OMG ONECUT3 OPN3 OSGIN1 OTUD4 PACRG PAPPA2 PCDH11X PCDHA12 PCDHA2 PCDHB16 PCDHB3 PCDHB5 PCDHGB1 PCDHGB2 PCDHGB4 PCYT2 PDE1A PDZRN4 PGCKA1 PHYHIPL PI15 PKIB PLAT PLCE1 PMP2 POU4F2 PTGIS PTN PTPN3 RADX RAVER2 RBM20 RBMS1 RNF152 RPRM RRM2B RTN4RL1 SCRT2 SDC1 SEMA6D SERP2 SESN3 SH3RF3 SLC24A3 SLC2A8 SLC35F1 SLC35F3 SLC6A17 SLITRK4 SNTB1 SOCS2 SORCS2 SQSTM1 ST6GAL2 STEAP3 SV2B SYN2 SYT9 TAC1 TCEA1 TENM2 TES THRB THSD4 TMBIM4 TMEM132E TMEM168 TMEM216 TMPRSS15 TNFRSF10B TNR TPD52 TRHDE TRIM56 TROAP UBASH3B UBB WARS1 WWP1 ZKSCAN7 ZNF225 ZNF836 ZNF844 ZNF85

Column: 401_2024_2755_MOESM4_ESM.xlsx-Fig_5e_lingokd_resuced_pathway-Up_regulated
Genes (7): CBR1 FLNC HEY2 HSPA1B NR4A3 PDE1A UBB

Column: 401_2024_2755_MOESM4_ESM.xlsx-Supp_Fig_4b_human_astrocyte-gene
Genes (458): AAK1 AAMDC ABAT ABR ADAMTS19 ADAMTSL1 ADCY2 ADGRB3 ADGRL2 ADGRV1 AFF2 AFF3 AGBL4 AGBL5 AKAP19 ALCAM ALDH7A1 ANKRD6 ANOS1 AP2B1 APBA1 APBB2 APC APIP APOE ARG2 ARGLU1 ARID1B ARMC3 ASB18 ASCC3 ATF7IP ATP13A4 AUTS2 BBOX1 BCAN BCL2 BCL2L14 BCLAF3 BEX2 BEX3 BEX4 BHLHE40 BICC1 BIRC6 BMPR1B BOC BOD1L1 BRINP3 CACNB2 CADPS2 CALM2 CASK CDC42SE2 CDH13 CDH18 CDH8 CDIN1 CDK13 CDKAL1 CFAP54 CFAP70 CFAP92 CHD7 CHD9 CHL1 CHM CHRM2 CKB CLNS1A CLU CNKSR2 CNTN4 CNTNAP3B CNTNAP4 CNTNAP5 CRB1 CRLF3 CROCC CSMD1 CSMD2 CSMD3 CSRNP3 CSTPP1 CTNNA3 CTNND1 CUX1 CYP19A1 CYP7B1 DAAM1 DACH1 DAPK1 DCC DCLK2 DDX1 DDX19B DDX3X DDX5 DENND1A DENND1B DIAPH2 DIP2C DLGAP1 DMD DNAH9 DOCK3 DOK5 DPP10 DPYSL2 DTNA DUOX1 DYNC1I2 EDDM13 EDNRB EEPD1 EFNA5 EGFR ENTREP1 EPHB2 ETV1 EYA1 FABP7 FAM184A FBXL7 FBXO11 FBXO21 FBXO25 FGD4 FGF12 FGF13 FHIT FILIP1L FN1 FNDC3B FOXN3 FOXO1 FOXP1 FPGT FRY FRZB FSTL5 FYN FZD3 GABBR2 GABRB3 GABRG3 GARNL3 GATAD2B GGCX GHR GJA1 GLI3 GLIS3 GLUD1 GNB1 GNGT1 GPC4 GPC5 GPC6 GPHN GPM6A GPM6B GRIA2 GRIA3 GRID1 GRID2 GRIP1 GRM3 GRM7 HDAC9 HES4 HES5 HES6 HIF3A HIP1 HNRNPH1 HNRNPM HOOK2 HS3ST4 HS6ST3 HVCN1 ICA1L IGF1R IGF2BP3 IL1RAPL1 IL1RAPL2 IL3RA IMMP2L INPP4B IQCK IRAK1BP1 ITGB8 ITPR2 JARID2 KAT6B KAZN KCND2 KCNIP1 KCNMA1 KCNMB2 KCNN3 KDM6A KHDC1 KIAA0825 LAMA1 LAMA4 LDB2 LHFPL6 LIMD1 LINGO2 LRFN5 LRIG1 LRMDA LRP1B LRP2 LRRC4C LRRC7 LRRN3 LRRTM4 LSAMP LTBP1 LUC7L3 LYRM2 MACROD2 MAGED1 MAGI1 MAML2 MAML3 MARCKS MAT2A MDGA2 MECOM MEIS2 MGAT4C MLLT10 MOXD1 MPPED2 MRPS31 MSI2 MSRA MTHFD1L MYCBP2 MYLK MYO6 NALF1 NAV2 NAV3 NCAM2 NCKAP5 NDNF NEDD4L NFIA NFIB NFIX NKAIN3 NLGN4X NMT1 NOS1 NOVA1 NR2F1 NRG1 NRG3 NRXN1 NRXN3 NUP210L OPCML ORC4 OSBPL6 P2RX7 PACRG PAICS PARD3 PAX3 PAX6 PAXBP1 PBX1 PCDH11X PDE4B PDE9A PDXDC1 PEG10 PHF6 PITPNC1 PKIB PLCG2 PLD5 PLPP3 PNN POLE2 POLR1F PPFIA2 PPM1K PPP1R12B PPP1R9A PPP2R2B PPP2R3A PPP6R2 PPP6R3 PRDM16 PRKCE PRR12 PRRG1 PSMA3 PTCH1 PTCHD4 PTN PTPRA PTPRG PTPRS PUDP PUS7L RAD9A RALYL RANBP3L RAPH1 RARB RASA1 RBFOX1 RBM4 RBM41 RBMS3 RBMX RDX RERE REV3L RFTN2 RFX2 RFX3 RFX4 RGS7 RHD RIC3 RIMS2 RNF111 ROBO1 RPS6KA2 RPS6KA3 RUBCNL SCN1A SCN3A SDK1 SEMA3A SEMA5B SEZ6L SGCZ SH3KBP1 SHC3 SHISA6 SIPA1L3 SLC1A2 SLC24A3 SLC35F1 SLC35F4 SLC6A11 SLC8A1 SLCO6A1 SLITRK2 SMARCA1 SMARCA4 SMARCC1 SMC1A SMIM14 SNRPN SNTG1 SORBS1 SOX11 SOX2 SOX4 SPARCL1 SPDYE1 SPDYE2 SPDYE3 SPECC1 SPINK5 SPRED1 SPTBN1 SRGAP1 SRRM2 SSB SSBP3 STAG2 STS SVIL SYCE2 SYNC SYT1 TAFA1 TANC1 TBC1D5 TBL1X TBL1XR1 TCF4 TCF7L1 TENM2 TENM3 TFDP2 TFPI TIPE3 TLE4 TMEM196 TMEM259 TMEM91 TMSB4X TMTC2 TNC TNNI3K TNRC6B TOX3 TRA2A TRAF3IP2 TRIM2 TRIO TSHR TSHZ2 TSTD3P TTC14 TUBA1A TXNIP UBE2E2 UNC13C USP9X VAT1L VGLL4 VIM VWA3B WDR11 WDR12 WDR33 WDR73 WWC1 XRRA1 YWHAE ZC3H12C ZFAND3 ZHX2 ZNF138 ZNF213 ZNF248 ZNF254 ZNF280D ZNF429 ZNF43 ZNF490 ZNF529 ZNF536 ZNF544 ZNF562 ZNF565 ZNF583 ZNF594 ZNF608 ZNF609 ZNF680 ZNF721 ZNF814 ZNF875 ZSCAN18 ZSCAN5A
